Gene lists read by software from the paper's tables and supplementary files (Rummagene). Names were converted to human gene symbols, whatever the organism studied; row order is not kept.

Genes (16): B3GAT1 CD14 CD163 CD274 CD34 CD38 CD4 CD68 CD8A EGFR FAP FCGR3B FOXP3 IDO1 MPO PECAM1
Column: DataSheet1.pdf-0-Antibody

Genes (9): B3GAT1 CD14 CD163 CD38 CD4 CD68 FCGR3B FOXP3 MPO
Column: DataSheet1.pdf-1-Unnamed_0

Genes (7): CD274 CD34 CD8A EGFR FAP IDO1 PECAM1
Column: DataSheet1.pdf-1-Unnamed_1

Paper: PMC13655545
